Paper: PMC8674838
Gene lists read by software from the paper's tables and supplementary files (Rummagene). Names were converted to human gene symbols, whatever the organism studied; row order is not kept.

Column: DataSheet_1.docx-0-Target_antigen
Caption: mouse anti-human monoclonal antibodies employed (BD Biosciences, San Jose, CA, USA) are reported in **Table S1**  Click here for additional data file
Genes (8): CD8A, CD19, CCR4, CD4, CXCR3, CCR6, IL7R, PTPRC

Column: DataSheet_1.docx-4-
Caption: mouse anti-human monoclonal antibodies employed (BD Biosciences, San Jose, CA, USA) are reported in **Table S1**  Click here for additional data file
Genes (6): IL6, IL5, IL2, IL4, IL17A, IL10
